Paper: PMC12905268
Gene lists read by software from the paper's tables and supplementary files (Rummagene). Names were converted to human gene symbols, whatever the organism studied; row order is not kept.

Column: 41467_2026_68340_MOESM4_ESM.xlsx-Cerrado-State
Genes (6): CFD MCAT TFF2 MGAM TDO2 MTR
